Gene lists read by software from the paper's tables and supplementary files (Rummagene). Names were converted to human gene symbols, whatever the organism studied; row order is not kept.

Genes (25): LTB4R CACNB2 ADRB1 MAPK1 HRH1 ITGB1 PDE4D BDKRB1 LTA4H A2M NR3C1 TBXA2R MAPK8 MAPK14 PLCB3 CACNB4 PLCG2 PDE4B PLCE1 IL2RB TNFRSF1A PTGER2 LTB4R2 PLCG1 NFKB1
Column: 41598_2020_Article_78220.nxml--Gene_symbol
Caption: the genes encoding phospholipases, leukotrienes and interleukin receptors, serine/threonine kinases, and TNF-activated receptor. The **1**  PL modulates expression of genes involved in inflammatory processesTNFIL2RAIL1R2PLA2G2AITGAMCYSLTR1HTR3AALOX12ADRB2CD40IL1RL1KLK2KLK3KNG1PLA2G5NOS2CES1KLK14

Genes (18): HTR3A ALOX12 KLK3 ITGAM IL2RA NOS2 CES1 PLA2G5 IL1R2 CD40 CYSLTR1 PLA2G2A IL33R TNF KNG1 ADRB2 KLK2 KLK14
Column: 41598_2020_Article_78220.nxml--Gene_symbol_1

Paper: PMC7746756
